Source: Rummagene, which extracts columns of genes from supplementary tables. Genes are given as human symbols even where the study used another organism, and not in the table's order.

Genes (1743): TNFAIP6, ARL4A, RASSF4, RTN2, RWDD2B, CLCN3, NCOA5, GPRC5C, MARCHF6, PTHLH, SAMD9, ZNF408, FGFR2, LGALS3BP, POPDC1, PLCD1, MYOZ3, MRPL34, PFKL, PIH1D1, WDR59, USP15, TMA16, SMAD3, BMP2, LSMEM1, ECE1, RAD17, SLC22A23, PRKAB2, IFNB1, RNF11, PHOSPHO2, SFT2D1, MEAF6, IFT74, ME1, FAM13A, BDKRB1, PIK3CB, BTF3, FHIP1B, GSTZ1, MBLAC1, CLCA1, STARD5, FHOD3, USP13, ANGPTL2, MTIF2, HIPK3, SGCB, IL6, HSD17B4, HMCN1, RPS6KB1, NEO1, COQ6, TYMP, TUBGCP4, CHSY1, NT5C3A, TPST2, NFKBIA, RHEBL1, AIFM1, IGFBP2, ITGAV, EHMT2, SLC10A7, NPL, SCN3B, DUSP1, TXNL1, MAP3K7CL, ATP5F1C, CFAP210, DCUN1D1, GPSM3, SORBS1, CREB5, TLR10, TMEM168, USF1, TBK1, ZNF16, GGT7, NEK6, MBOAT4, ALAD, COBL, TNNI3, MAP3K7, RNF2, UBE2G1, LARGE1, CHAMP1, B3GNT5, ZKSCAN2, AKR1B1, DNAJA4, GPT2, TBC1D2B, TLR3, SIGLEC10, BABAM2, SNAI2, KCNN3, CACNA2D1, PAIP2, IZUMO4, GMPPB, ZER1, SAFB, RCBTB2, ZNF296, SSH2, ZNF496, ULK4, MOB1B, PDXK, MAD2L2, APBB1IP, TNFRSF25, TXNRD3, RMND1, DKK1, SCOC, PLA1A, ITPR3, SRPX, LY6E, UXS1, TMEM218, IFIT5, HERC5, SIAE, PSMB10, SELENOI, BRIP1, MYC, PRPF38B, ELF1, LRRFIP1, EFCAB14, PCBP4, SELENOP, ANKRD17, TICAM1, RPAP2, NES, AFMID, FBXO32, MASTL, TNFSF8, MLKL, NAE1, MSH5, CHAC2, IKBKE, ETFRF1, CBX6, UBR3, EIF4A2, WFDC3, RPL10L, FXR1, MMP11, IFT46, MXI1, ANKRD42, PHF14, UPK3A, LYRM9, HOXB13, CXADR, MED23, TBX21, TRIM32, HNRNPUL1, RNF217, NFKBIZ, KCTD6, HMGN3, SLC17A5, STAC3, CCL5, KDM4C, SLC1A3, TTC13, MAN1A1, KIF5B, CKMT2, PLA2G7, HERPUD1, HOMER1, MYOM3, CTSH, LXN, TIMM23, SRP14, HSPA6, COQ8B, ATL1, CBLN4, CFL2, SRPRA, PPP1R12A, VAMP8, DIS3L, QTMAN, AMACR, CCZ1, TCEAL1, FEM1C, KMT2E, CD47, HSDL2, PCNX4, GXYLT2, GSN, ACYP1, GATM, LIAS, TMEM108, SNX29, TTL, MYADML2, TAGLN3, SMS, REEP3, ZNF740, NHLH1, TAGLN2, THY1, CCDC18, POMT1, SMG6, COXFA4L3, RAB6B, NSF, RBBP7, HSPB7, ZCCHC2, ACSL5, KRT7, PGPEP1, RASGEF1A, PIK3CA, TIMP2, SLC25A4, HSD11B2, POPDC2, ACTBL2, ZNRF1, HEG1, PTGER2, FBXO3, NUDCD2, ZNF292, MPZL1, PDZK1IP1, MAPRE2, CLEC19A, LDB2, TRMT2A, HACL1, C1QTNF9, RGR, GUCA1A, PIWIL4, RABAC1, LARP7, STAT2, MAML2, TMX2, CAMTA1, CAV1, TPD52, MX1, CSTA, NGF, UBE2B, UTP20, LHFPL2, SPARC, E2F4, NEXN, TMEM182, RMND5A, DPP8, ESRRA, LMOD2, SYNE1, MDC1, ISG20, REST, DCN, PTCHD4, ENDOD1, BLMH, MRPS31, LRRC1, TRAPPC4, GFPT2, PROS1, CSDC2, PARP9, CLCN5, GIT2, PPIF, TP53I3, LNX1, ACKR4, SH3BP2, RRP12, NUB1, FGF7, NKX2-2, CBX8, MTMR2, PRELID3A, ZBTB18, MACF1, DYNLL1, ZRANB1, DOK6, BBS7, QRSL1, LY96, NEDD4L, CALML4, SPTBN1, BMAL1, PCGF3, PHB2, PTOV1, XRN2, VPS13A, MAPKAPK3, DISP1, PLPP7, IRF1, MAX, ANXA1, SAA1, EIF2AK2, S100A12, SLAIN2, CROT, PRRC2A, TMCC3, CD40, STXBP1, CGNL1, TBX18, NCAM1, SPA17, STC1, FGF2, SMIM8, TCF12, SLX4IP, IRF7, CCDC102B, TMEM140, RGS16, TACC2, DBX1, PI15, CHRND, CLCN4, TNIP1, VASH2, CXCL11, GTSF1, PTGS2, DNAJC1, IFI6, DENND4C, MYOZ2, TRIM63, BRWD3, CYCS, BDNF, DDX39B, NKX3-2, C1S, ITGA1, UPF3A, TIFA, PARP14, PRXL2B, GABARAPL2, PTGES, TBXAS1, BDH1, KLHL40, CBX1, BBS9, MBTD1, GRAMD2B, ACVR1, CLYBL, DND1, LRP10, RFX5, ZDHHC13, FBLN7, OPN3, SEPTIN8, CPT1A, INPP5B, STAC, ZNF648, TRIT1, LONRF1, PLCG2, PLPP2, STK39, IGFBP4, RANBP3L, OLFM2, PRND, NRCAM, LANCL1, ELL, FXYD5, PAPOLG, GHITM, ZNF326, STK17B, IL4I1, SHISA5, SENP8, PFKP, MYL3, COG8, PREPL, SLC12A3, IL13RA1, MCF2L, SMARCA1, TENT5B, CCL20, CEP290, ZFPM2, KPRP, DFFA, ZNF135, SOCS4, IGFBP6, PPA1, LPAR1, ABCB1, CA7, SSX2IP, ASNSD1, DUS4L, KCNMB2, ELAPOR1, FOSL2, CHML, SLC15A4, RLF, MLLT3, CELA2A, ACADM, ASB5, CHRNA3, RARB, TMEM154, QPRT, RARG, RALGDS, GOT1, ETHE1, NDUFAB1, FAM174A, GPBP1L1, LYRM2, CDKL4, HSPH1, KIAA1958, TET1, SNAP47, JPT1, PICALM, NIBAN1, OTUB2, TMEM41B, ANKFY1, TRAPPC6B, SLC9A6, DNMT3L, PRKACB, DNMT3A, SACS, SLC39A10, PMAIP1, YPEL3, THOC7, B4GALT1, CLASP1, C1QTNF1, LAMC2, TEFM, CAPG, GRAMD1B, ATP11C, IPO5, OSBPL3, MARCHF2, BLTP3A, SPTLC3, SLC16A8, ACADSB, TOR1AIP2, GRINA, CHD7, NAA35, ADK, TMEM183A, HSPA4, PNPLA6, TRIM54, RAB8B, TNFRSF1B, ITGB1BP2, IARS2, CNTF, SLC12A7, IRAK4, BPTF, RAMP2, HAUS3, CYLD, RMND5B, OTUD4, ITGA6, ZNF507, CEP112, PPM1D, USO1, NPPA, CLDN4, MCCC1, CWC27, PDLIM2, GNPTAB, C1QTNF5, CAPN2, CAPZB, PLAT, BEX3, CSNK1G3, GPR3, LSM6, TRIM55, TRIM36, CD68, NOP53, PPL, EDEM1, SLC44A5, CCL19, PPP2R5A, OLFML2B, RCAN2, GPN2, PRPSAP2, FASTKD5, KCNE3, HDAC2, PDCD4, SPG11, GINM1, TADA2B, DLG2, DLD, ZC3H10, PARP15, UPF3B, GRB10, ACOT7, KLHL7, MTFR1L, UBE2L6, SBNO1, GLUL, SYTL2, IFI44, ORAI1, PRNP, JAM3, TPM1, EIF1, PDGFRA, TAP1, FZD10, TAF5, S100A1, MTSS1, IMMP2L, EDIL3, SP1, VPS8, AKT2, CRYAB, DZIP3, LSR, ODAD4, EDNRB, ICE1, CXCL8, COL6A3, SOD2, INCA1, POPDC3, BLOC1S1, PIRT, RUSC2, TARDBP, NARS2, MIB1, MRPL14, FAM162B, DLK2, CORO1B, INTS13, ARID3A, CADM1, ALDH7A1, NABP1, WDR31, CHCHD4, MAP1A, TOR4A, KLHDC2, UNC93B1, ZBED5, NRIP3, HADHB, ALKBH1, HLF, ABRAXAS1, CNN3, INHBE, PROK1, VSIG8, ZFAND2A, TNFAIP8, NDUFS3, NDUFA10, USP25, ACAA1, UPP1, DHX29, CCL8, LSM14B, ACTG2, OTC, ANGEL2, AASDHPPT, RRAS2, SPIRE2, BSCL2, SORL1, TNRC6A, ELF2, MECOM, CPE, STEAP3, IL15RA, SNX30, CAPN11, CASP8, CDKL1, ATL3, CASQ1, TRIM56, CCNG2, COG6, MICAL2, SPP1, TBCCD1, WWTR1, GAREM1, SIX1, ISG15, ZNF711, RRAS, ATP5PB, CERS4, TUBB2B, ICOSLG, TPPP3, SOD1, NEDD4, TRAF2, APOO, IQGAP1, RABGEF1, GPANK1, SCHIP1, HEATR3, ZKSCAN4, HOXD3, NTF3, TRIM38, MB21D2, CTTNBP2NL, IFIT3, ADD3, POMT2, RHOBTB2, SSR3, PHF21A, SGK1, BIRC3, RBM24, VCL, OAS3, TRIM27, CCL11, ODF2L, CCL2, FGF12, IFITM5, CXCL6, FAM124A, SMIM3, KIAA0586, ERRFI1, CHRNA1, GLIPR2, TMEM254, PNPT1, TMOD1, DUOXA2, PRUNE2, FGF13, MIMS1, SORT1, CARHSP1, PTK7, TENT4A, PDAP1, NIPSNAP2, FKBP3, BBS5, SYTL3, IL34, SLC25A28, ATP1B3, AVPI1, TSPAN3, MYD88, CFL1, ARHGEF2, MINPP1, BAG1, EPSTI1, GBP5, DVL1, ITGAE, CIPC, NR1H3, YARS2, MPP1, FCER1G, GCA, KLHL41, MSH3, TRIM26, SNCA, NDUFB3, PSME2, TMLHE, SOS2, TMX4, SMPX, GPBP1, ZNF229, ARG2, ARPP21, UNC45A, YTHDC1, ANKRD28, SLF1, TOMM70, BOC, CCDC47, NUDT2, LNPK, ACHE, AAK1, SNX25, SFMBT2, KTN1, SETD1A, RGS2, PCDH9, NOL7, AKAP5, TMEM200B, YTHDF2, WDR41, ANXA9, WRN, MLC1, MMP19, TEP1, DBP, LAP3, PNRC1, CYP27B1, TRIM21, SYPL2, DUSP19, ST3GAL5, RPS18, DESI1, WDR45B, FAM219A, PLXDC2, FANK1, PIP4P1, COTL1, PSMA2, LDHC, USP47, CBLL1, COL19A1, TTC31, PACRG, ZNF576, RPP40, SEMA3E, SYNC, LRRN1, INTS8, MEMO1, IL15, GAL, RTN4IP1, TMEM141, GDPD2, ADGRL2, GPR85, AVEN, LAMA2, TMEM98, DNTTIP2, MOV10, TAF13, ANAPC4, ACTC1, C1QBP, SLC2A9, ZFAND5, OPTN, SLC25A33, NAALADL2, TRAF3IP2, SFT2D2, TNFSF13B, METTL25B, GPR35, SERPINB6, ATP5F1A, PRMT2, CERK, TMEM38B, GATB, ODC1, CDK6, TMEM40, ZNF18, CALCOCO2, CYTH3, C1R, FYN, AGL, NEB, RASL10A, TTC12, FAM162A, TMEM221, SLC71A1, LUM, PRKDC, DAPK3, CLCN2, TSKU, NXNL2, C2CD5, CUL3, MDH1, HEATR1, RNF19B, ZNF569, CTNNBIP1, LBX1, RNF24, RIPK1, DYSF, TMCC1, RARS1, LPAR2, TANC1, KLHL8, PSMB9, SNTB1, STX1A, NHLRC1, UST, RANBP17, PPIL6, NLRP5, DENND2D, ACTL7B, WDR35, MAPK12, ZNF582, SMOX, ZNFX1, MYOM2, ENTPD5, CHRNB1, YTHDC2, IFI35, PTPRG, MED25, ZC3H8, WARS1, MYBPHL, CSRP3, ATOSA, SMARCC1, POT1, ST3GAL6, LSM1, NFKB1, MID2, ZNF644, SEL1L3, TMEM64, PNMA1, SGMS1, S100P, TIPE3, FAP, NFATC2, WDTC1, TRAF3, DHRS11, RFTN2, STON2, SLC35G1, PRTFDC1, MKKS, RELB, LCT, MCL1, FN3K, CTRC, MPLKIP, PDSS2, MBD6, KATNAL1, PRKCD, CTSS, CXCL10, KDM8, PARP12, MRPS6, SLC2A1, RBMS1, HEY2, SAMD4A, MX2, ITGB7, SNRNP48, NDUFB4, FGF21, ITGBL1, AKAP12, TIMM8B, PAWR, KDM3A, CHRNG, ETS1, NOP10, ANO5, SLC25A10, CADPS, GDA, NPPB, ADAMTS3, IL23A, RNF144B, SPTLC2, ELK3, STARD7, DDX17, HSPA9, PXK, DAGLB, PLEKHA3, DLAT, MORC3, PPIL4, PSME1, ADD2, ZNF280D, KPNA1, PLA2G4A, SGCD, PDHA1, POGLUT1, VAMP5, FAM13B, EAF2, CAMK2D, KLF4, OXT, HTR2B, SULF2, SERHL2, SYNPO2, SNRPB, GGPS1, CEP97, POLR2B, PALLD, TMEM51, TMEM65, SH2B2, TRPS1, PCYT1B, TAP2, UFSP1, LARP1B, MAB21L1, ADRB2, KLF6, CGAS, MCRS1, RERE, PGGT1B, RCN2, ERAP1, ZNF792, SLC6A8, SIRT5, AP2S1, SUPT20H, SCYL2, CYGB, SESN1, PPP1R1A, NDUFS1, MCUB, PAPSS2, KAT5, MGST2, LMOD3, TNNI2, TCEAL7, MON1B, MEDAG, CAMK2A, ATP2C1, STN1, BAG2, RXRA, DOCK8, KLHL2, MLN, MOCOS, BCAT1, ZC3H13, CFB, TSEN2, GADD45B, NFXL1, POLR1B, RBBP5, MTRR, EDEM3, MYPN, CREM, HECTD1, LMBRD2, ASS1, PCMT1, BNIP2, EGR1, MTCH2, SPATA22, DGUOK, FCN3, SLC39A14, SLIRP, ZNF789, SERPINB9, TREX1, PM20D2, IL18, MT-CO3, MYH7, SLC5A3, FAM204A, IPO7, NAA30, TNNC2, SHISA3, PLXDC1, KIF24, EPAS1, HAGH, COXFA4L2, HLTF, UGP2, ANGPT4, SUSD4, TMEM50B, NAMPT, MYL4, RIOK1, FKBP1A, LIMA1, MED7, TNIK, PALMD, BCAT2, PCM1, PITHD1, RILPL1, LGALS9C, MIGA1, CD6, GBP6, RBMS3, IRF2BP2, RSPH9, WDR54, CDADC1, KIFAP3, MRPS10, KIF3A, ZNF202, TTLL7, XKR8, PMM2, EBF1, EPHX1, FAIM, SHISA2, CUL4A, OAS1, IFIH1, BASP1, DNAJC12, FASTKD1, POFUT3, BST2, TPM3, MLLT11, USP28, FBXO9, TGFB2, BZW2, FGF11, OXNAD1, OASL, TAMM41, ELP1, EXOC3L4, RAB5C, BCAR3, SELENOT, MINDY4, PPM1J, EYA1, ARHGEF12, MAP3K4, DTD1, GML, IDH3B, BMP4, WASL, PRR16, RTF1, MDH2, SCX, RNF138, ZNF362, SLC30A7, GIGYF2, MTMR11, LCP1, TLR4, DHRS3, TPP2, B4GALT4, WDR73, NKIRAS1, C4A, ROCK1, IFI44L, ALKBH6, PEMT, SAMD9L, ZNF426, PLEKHG7, HSPB8, ITGA2, MGP, ATP2A1, GNAI3, MB, SDHA, PROCR, CPT1B, MFSD2A, ZNF423, GOLPH3L, CARMIL1, FAM171B, DNAJA3, CD19, SKIC3, SETD4, CLDND1, TIPARP, PDHX, GALM, FBXO7, MRPS17, IMPG2, KIRREL1, TICAM2, HELB, ZNF197, CAVIN4, SRSF5, ADAMTS4, SLC44A1, CACNB1, GAMT, NDNF, ABLIM1, PIAS3, TRANK1, RNF13, CBY1, GUF1, COPS5, PDGFC, B3GALNT2, ZNF513, ASCC3, CDH20, SAT1, MYO18A, TP53BP1, TRIM24, IL13, ZNF205, MYL2, ADRA1A, RTKN, KIF2A, EIF4G2, BID, HEBP2, TIAM2, DDHD1, HIBCH, ESYT3, NR3C1, TES, COMMD3, HOXD9, ABHD17C, SNX24, KRT86, SH3BGRL3, ERAP2, IL17RC, SCAMP4, GUCY2C, PRKG1, CAV3, CD83, PLXNB1, NRDE2, PSMD1, TSPAN5, SYT17, SCAND3, KLHL31, PDE9A, CCT5, SLC25A38, PSMD12, HACD1, ATXN10, FMNL2, AGPAT2, HSPB3, CKM, RAD21, SLC15A3, PELI1, PRKRA, KCTD10, CCL17, SYAP1, ITGB6, CD44, PIP5K1B, HSP90AB1, DLG1, PRDM4, ELMO2, YBEY, NMI, NEU1, PDLIM1, MT-ND1, PNPLA8, SPIN2B, SLC39A6, N4BP1, CCNH, TRABD, MATR3, USP9X, SLC25A14, PIGX, KCNIP2, NUDT6, TENT2, MAP1LC3B, ZBED11, MSLN, OAS2, HSPB2, SLC25A24, ACOT13, PLPP3, ECPAS, MSRB1, CASP6, GSAP, KLHL24, LRRC8D, CXXC5, B2M, FASTKD2, GUCA2A, SPART, PDLIM3, PPP1R2, TRIP4, DNAJC21, TBC1D8, SEC23IP, EPN2, GGA2, PLEKHA4, TLK2, SCRIB, CA13, DNAJC19, RNF4, RNF6, MYOT, CCDC169, FLNC, CDO1, NCOA1, GFRA3, IGF2, SNAPC3, PEX12, SUGP2, DDR1, CEP128, CISD1, MXD1, TTC4, CST6, RALGPS1, SLC7A3, ELL2, OAF, RNF183, PPFIBP2, BLTP1, MGLL, ALDH6A1, GRSF1, STOX2, ZC2HC1A, CERS6, MYOM1, NPHP3, HSF2, RAB11FIP5, WIPI2, ARSJ, CHCHD1, EGLN3, PRSS23, LENG8, LRPPRC, TROAP, ZNF106, DDX3X, FBXO31, NCALD, FGD4, CCT4, NDUFAF6, FOXP1, VEGFA, PCDHB7, DEPDC7, ABRA, ABHD16A, MYCBP, ITIH5, TENT5C, TCAP, KPNA5, CDS2, SLC49A3, LRRK1, GJA1, UBE3A, CCL13, TMTC1, UBTD1, SLC46A1, OSBPL1A, CDA, SLC12A6, CASP7, SLC11A2, CRTAC1, CAVIN3, TBL2, RARRES1, PHACTR3, MDGA1, IP6K2, S100A2, PFKM, PYROXD1, IRF9, HERC6, SH3YL1, RTN4, XAF1, CREBL2, PYCARD, ALDH1A3, DAG1, ANKRD49, KLHL28, PBLD, SVIL, SERINC5, SUOX, PDCD5, NFATC4, KCNK7, UCHL1, UBA6, GPC4, TAOK3, MARCHF3, ALCAM, ESF1, SLC25A13, CIDEA, UPK1B, HOXA1, PKN3, GPCPD1, PLSCR1, ARID5A, RAD9A, HSPA2, FBXO30, GLS, CORO6, RETREG1, CRCP, TMEM126A, TEX9, TPD52L1, AZIN1, PSEN2, DCAF5, PSMF1, PDE4DIP, ABCB6, FZD9, ANKRD1, OXR1, CKB, TM7SF2, TXNL4B, ZNF432, CXCL16, RWDD3, ARHGAP24, EGFR, ZFP69, EIF5B, SNX19, FBXL19, AKTIP, SDK1, IER3, FBXO39, GDPD3, SORD, PRRG4, TRAFD1, LDLRAD3, MAPRE1, UGDH, ATP6V1E2, CAPN7, DOCK7, IL5, CAPN6, RAB22A, TAPBP, AKAP9, N4BP2L1, REPS1, FGGY, MTMR6, RNF125, CDS1, MAMDC2, NRAP, CH25H, CLINT1, SHROOM3, MYF5, LRIF1, LUC7L3, MTERF3, TNNC1, TFCP2, MYH3, HELZ, TUBA4A, DROSHA, FRMD3, RP2, FBXO8, VCP, ZBTB20, TNNT3, JAM2, AOX1, ABCE1, OSR1, SPRED1, PTPN13, NLN, SRL, PDZD2, PYCR2, SCD5, SDC4, BCL9L, UNC45B, RND1, GPR162, LDLR, GLRA3, IL16, SPAST, WDR47, TNFSF13, DAW1, HDHD3, HVCN1, KCNK5, BRD4, FAM217A, RTCB, FAM53C, ACTA1, COQ2, MID1, PRKAA2, RNF103, TLNRD1, TCN1, CDC42EP3, VEGFC, RNASEL, AMPD1, DHX32, PSMB8, PSPH, PDE4D, BRSK1, LGALS8, CYRIA, DBNDD1, KHDC4, GPR155, SFTPA1, ANKRD50, DDR2, EXOC6, TMEM184C, PSME4, PPIL3, PACSIN3, RASGEF1B, MYOZ1, RBFOX1, PTPN9, AFAP1L1, AP1S3, PLAAT2, LTV1, MEIS1, ISOC1, HOMER2, COL14A1, VEZT, RNF38, PDP1, LIMS1, RIGI, DES, HOXA10, CAP2, TMEM128, ZSCAN21, SGCG, ATP1B1, DMTF1, MT-ATP6, MGARP, B4GALT6, GNL2, STAR, ZNF184, NPR1, JAK2, BICC1, ART4, PPT1, IFNAR2, GLI1, G0S2, PRRX2, TTC14, SKP1, PDX1, PHF20L1, TENT5A, CAND2, MT-CO2, ACP6, UBE2H, DMAC2L, TMEM60, SLC2A8, RNF114, STIM2, SERPING1, VPS45, GADD45G, SGCA, SALL1, ALDH2, TSPAN7, ZNF71, RWDD2A, IGF2R, CMTM4, LNPEP, PAX6, TMEM38A, AK4, ICE2, GTPBP1, ABCA1, SPRR1A, ARL3, MTUS1, CASP4, MAPK14, CNOT4, KCNJ11, ABCG2, PARP3, ARHGEF19, DLL1, ACTN3, BRPF1, JCAD, SERTAD2, UAP1, HARS2, RHOF, SERINC1, RALGPS2, SLC29A1, ACYP2, WWP1, TIPRL, KLF3, PPP4R3A, ATP5PD, YWHAG, RHOG, CASD1, CRPPA, LGALS3, CXCL1, COMP, LIM2, TAPBPL, GALNT12, TIAM1, CUL4B
Column: 12263_2018_598_MOESM1_ESM.xlsx-Arkusz1-Unnamed_5
Caption: in the expression of 4740 transcripts. After removing all duplicate values and unknown sequences, **1**  Table S1. Genes differentially expressed in HMB-incubated equine satellite cells exposed to H2O2, compared to control. FDR ≤ 0.05, FC ≥ 1.3, n = 4. (XLSX 550 kb)

Paper: PMC5892041
